Gene lists read by software from the paper's tables and supplementary files (Rummagene). Names were converted to human gene symbols, whatever the organism studied; row order is not kept.

Genes (66): ANG, ANGPT2, AREG, BDNF, BMP4, BMP6, BTC, CCL1, CCL13, CCL17, CCL2, CCL23, CCL25, CCL27, CCL28, CCL5, CCL7, CCL8, CNTF, CXCL11, CXCL13, CXCL5, CXCL9, EGF, EGFR, FGF4, FGF6, FGF7, FGF9, GDNF, HGF, ICAM1, ICAM3, IGFBP1, IGFBP2, IGFBP3, IGFBP4, IGFBP6, IL10, IL11, IL13, IL15, IL17A, IL1RN, IL2, IL3, IL4, IL5, IL6, IL6R, IL7, KITLG, MIF, NTF3, NTF4, OSM, PGF, THPO, TIMP1, TNFRSF11B, TNFRSF18, TNFSF14, TYRO3, VEGFA, VEGFD, XCL1
Column: pbio.2005869.s009.xlsx-Fig_1H-Unnamed_0
Caption: Data used to generate the figures.(XLSX)  Click here for additional data file

Genes (43): ABCB1, BHLHA15, C19orf73, C6orf163, CA14, CD160, CDHR5, CFAP45, CTSV, CYP3A5, DGKH, DPP4, FABP3, FAM186B, FCER1G, FER, GABRR2, GDPD3, H2AC11, H2AC13, H4C3, IGSF6, KCNE5, KHDC1L, KLHL11, LCA5L, NPPA, P2RY1, PDCD1LG2, PPARGC1A, PSPN, REL, RNF17, SAP25, SLPI, SOX15, SPX, TAS2R3, TMEM81, TRIM46, TTC36, USP50, WAS
Column: pbio.2005869.s009.xlsx-Fig_6A-Unnamed_0
Caption: Data used to generate the figures.(XLSX)  Click here for additional data file

Paper: PMC6082578
